Paper: PMC3585721
Source: Rummagene, which extracts columns of genes from supplementary tables. Genes are given as human symbols even where the study used another organism, and not in the table's order.

Column: pone.0057763.pdf-1-aPathway_Gene
Genes (28): ARFIP2, BAD, CDK5, CFL1, CRK, CRKL, DOCK1, EGFR, GNAQ, ITGA1, LIMK1, MAP3K1, MEF2D, MYLK, PAK1, PIK3R1, PRKCA, PRKCB, PTK2B, PTPN11, RAC1, RAP1A, RAPGEF1, RAPSN, SRC, TERT, TRIO, WASF1

Column: pone.0057763.s001.docx-3-Gene
Caption: Table S1 in **File S1**  Table S1. The rank of pathways based on combined dataset of Nanjing and Beijing studies. Table S2. Sensitivity analysis of pathway analysis for genes defined by SNPs within 20 kb upstream or downstream. Table S3. Gene overlaps between 4 indentified pathways for all genes defined by BioCarta database or genes with significant representative SNPs (P<0.05)a. (a) The bottom-left of the symmetric matrix is the number of overlap genes between pair-wise pathways and their total gene number. The top-right part is the overlap rate between pair-wise pathways (%). Table S4. Genes with significant representative SNPs (P≤0.01) contributed to multiple pathways. (a) Derived from logistic regression model with adjustment for age, gender, pack-year of smoking and principal components in combined dataset of Nanjing and Beijing studies. Table S5. The results of sensitivity analysis for 4 identified pathway after removing significant overlapping genes (PAK1, PIK3R1, PTK2 and PTK2B).(DOCX)  Click here for additional data file
Genes (7): MAP3K1, PAK1, PIK3R1, PTK2, PTK2B, RAC1, SRC
